Paper: PMC5920083
Gene lists read by software from the paper's tables and supplementary files (Rummagene). Names were converted to human gene symbols, whatever the organism studied; row order is not kept.

Column: 41598_2018_24830_MOESM1_ESM.xlsx-Supplementary_Table_S1-Unnamed_2
Caption: between the nonchallenged birds over time within each line are included in Supplementary Table **S1**  Supplementary Tables S1-3
Genes (74): ACAN, ACSF2, ADAP1, AGBL2, ALDH1A1, ANO9, AQP5, ARMH4, ATP10B, B3GALT5, CAPSL, CD38, CFAP161, CFAP52, CFAP57, CFAP65, CGN, CHADL, COL9A1, COL9A2, CRACDL, CYB561, CYTL1, DAW1, DNAH5, DTHD1, DYDC1, ELF3, FAM110C, FAM3D, FAM81A, FANCF, FGFBP1, FHAD1, GABRP, GCNT1, GNAO1, HOATZ, INHBB, JPT1, KCNA3, LGALS2, LRRIQ1, LYPD2, MATN1, MPZL3, MST1R, NEK5, NUGGC, ODAD2, ODAD4, PIERCE1, PKP2, PPIL6, PSCA, RBM47, RIPK4, RNF111, ROPN1L, RSPH1, SAXO2, SLC16A5, SLC39A8, SLC6A14, SPDEF, SPHKAP, TAAR1, TMPRSS4, TSPAN1, TTC39A, UMODL1, UPK1B, VILL, XDH

Column: 41598_2018_24830_MOESM1_ESM.xlsx-Supplementary_Table_S2-Unnamed_2
Caption: between the nonchallenged birds over time within each line are included in Supplementary Table **S1**  Supplementary Tables S1-3
Genes (416): ABHD12B, ACSF2, ADAP1, ADCY7, ADGRL2, ADHFE1, AGBL2, AGR2, AK4, AKAP19, ANO9, APCDD1, AQP5, ARHGAP20, ARMH4, ASNS, ASPG, ASS1, ATP10B, ATP13A4, ATP6V1C2, ATP8B1, ATP8B3, ATP9A, B3GALT5, B3GNT2, BAIAP2L1, BAMBI, BCAT1, BCR, BMP2, BPIFB4, BSPRY, BST1, C1S, C1orf116, C21orf91, CALML3, CAMK1G, CANT1, CAPN14, CAPSL, CCN2, CCR10, CCR5, CCR7, CD247, CD28, CD38, CD3E, CD5, CD79B, CD8A, CDCP1, CDK18, CELSR1, CFAP161, CFAP52, CFAP57, CFAP65, CGA, CGN, CH25H, CHN2, CHRNA9, CHST1, CHST11, CHSY1, CIITA, CLCF1, CLDN1, CLDN23, CLTCL1, CLU, CLUL1, CORO2A, COXFA4L3, CPNE8, CRACDL, CREB3L1, CREB3L2, CRTAM, CUZD1, CX3CR1, CYB561, CYTIP, DAW1, DDAH1, DDC, DENND2D, DEUP1, DGLUCY, DIO2, DNAH5, DOLPP1, DSCAM, DSP, DTHD1, DUSP7, DYDC1, EAF2, EBP, EHF, ELF3, ELF5, ENTPD7, EPHA1, EPSTI1, EREG, ERO1A, ESM1, ESRP2, EZR, F2RL1, FADS6, FAM110C, FAM169A, FAM3D, FAM81A, FANCF, FARSA, FASLG, FGFBP1, FGFR2, FHAD1, FHL2, FLVCR2, FOSB, FOXA1, FOXP4, FRK, FRMD3, FURIN, FXYD2, GABRP, GALNT6, GCNT1, GCNT4, GFPT1, GJB2, GJB3, GLIPR1, GMIP, GMPPB, GNE, GPR132, GPR174, GPR65, GPX2, GRAMD2B, GRHL3, GZMA, HERPUD1, HEY1, HID1, HKDC1, HOATZ, HOOK1, HPGDS, HPX, HS3ST1, HSPA13, ICOS, IFIH1, IFITM3, IFNLR1, IGFBP2, IGSF10, IKZF1, IL12RB2, IL18, IL20RA, IL21R, IL2RB, IL7R, INHBB, INPP5D, INVS, IRAG2, IRF6, IRF8, IRX2, ITGA8, ITGB2, ITK, JAK3, JCHAIN, JPT1, KCNA3, KCNE3, KCNF1, KDF1, KDM1B, KIF6, KLHL14, KRT18, KRT20, KRT5, LAMB2, LCK, LCP1, LGALS1, LGALS2, LINGO3, LITAF, LMO4, LPAR5, LRATD1, LRRC1, LRRC31, LRRC8D, LRRIQ1, LY96, LYPD2, LYPD6B, LYZ, MAB21L3, MACC1, MAL2, MAP3K13, MAP7, MATK, MDH1B, MFAP3L, MGAT5B, MGST3, MICAL1, MINAR1, MIPEP, MORN3, MOV10, MPEG1, MPZL3, MST1R, MYC, MYL3, MYNN, MYO1F, MYO1G, MYO5C, MZB1, NACC2, NEK5, NEUROD2, NFKBIZ, NIPAL1, NIPAL2, NMNAT3, NOXA1, NPC2, NUGGC, OASL, ODAD2, ODAD4, OLFM4, OR5AS1, OTX1, OVOL2, P2RY8, PACSIN3, PARP12, PARVB, PCBD1, PCDH17, PDE10A, PDZK1IP1, PFKFB2, PGM3, PIGR, PKP2, PLCD1, PLCXD1, PLD4, PLEKHN1, PLIN1, PMS1, POU2AF1, PRKCH, PRSS3, PRUNE2, PSCA, PSTPIP1, PTBP3, PTPN6, PTPN7, PTPRC, PTPRJ, PTTG1IP, RAB11FIP4, RAB19, RAB44, RAC2, RASEF, RASSF5, RBM47, RBP7, RGS22, RHOV, RIPK4, RNF111, ROS1, RPLP2, RPUSD1, RSAD2, RSPH1, RUNX1, RUNX3, S100A6, S100A8, SACK1C, SACK1H, SAMSN1, SARM1, SAXO2, SCD, SCN9A, SDC4, SEC23B, SEMA4G, SERP1, SERPINB2, SERPINB5, SERPING1, SFN, SHH, SIDT1, SIX3, SLC16A1, SLC16A5, SLC20A1, SLC2A9, SLC35F3, SLC37A1, SLC38A1, SLC39A8, SLC49A3, SLC5A9, SLC60A1, SLC6A14, SLC9A4, SLC9A7, SLCO2A1, SLCO4C1, SMIM14, SOD3, SOST, SOX9, SPARC, SPATS2, SPDEF, SPON1, SRM, ST14, ST6GALNAC1, STAT1, STAT4, STEAP2, STEAP4, STMN2, SULT1C3, SYNDIG1L, SYNGR3, SYPL1, SYT8, SYTL1, TAAR1, TAPBPL, TBX22, TCF7, TDO2, TEDC1, TENT5A, TFAP2B, TFAP2E, TGM4, THAP5, THEMIS, TJP3, TLL2, TLR3, TMC5, TMEM116, TMEM248, TMEM39A, TMPRSS13, TMPRSS4, TNFRSF19, TNFRSF6B, TOR4A, TRABD, TRAF1, TRAF2, TRAT1, TRIM25, TSKU, TSPAN1, TSPO, TTC39A, TTC6, TUFT1, TXNDC11, UBASH3A, UCK2, UMODL1, UPK1B, UROC1, VILL, VSTM2B, VWF, WDR73, WFDC2, XDH, ZAP70, ZC3H12D, ZNFX1, ZPLD1

Column: 41598_2018_24830_MOESM1_ESM.xlsx-Supplementary_Table_S3-Unnamed_2
Caption: between the nonchallenged birds over time within each line are included in Supplementary Table **S1**  Supplementary Tables S1-3
Genes (1669): A2ML1, ABCA4, ABCB11, ABCG2, ABRA, ABRACL, ACAA2, ACAD9, ACADS, ACADSB, ACAT1, ACKR2, ACO2, ACOT9, ACP5, ACSL3, ACSL4, ACTG2, ACTR8, ACVR1C, ACYP2, ADAM19, ADAP1, ADAT1, ADCY7, ADGRD2, ADGRL2, ADH5, ADHFE1, ADORA2A, ADRA2C, ADRB2, ADSS2, ADTRP, AFF1, AFG1L, AGA, AGBL2, AGMO, AGO2, AGPAT4, AGPAT5, AGPS, AGR2, AGR3, AK4, AKAP19, AKAP8L, ALDH1A3, ALDH1L2, ALDH5A1, ALDH6A1, ALDOB, ALPK3, ALS2, ALX1, AMFR, ANK3, ANKDD1A, ANKDD1B, ANKEF1, ANKFN1, ANKRD55, ANKS1B, ANO1, AP3M2, AP5Z1, APBB1IP, APOD, APOOL, AQP5, ARCN1, ARFGAP1, ARFGAP3, ARFIP1, ARHGAP15, ARHGAP18, ARHGAP24, ARHGAP32, ARHGEF39, ARHGEF6, ARHGEF7, ARHGEF9, ARID3A, ARL13B, ARL4C, ARL5B, AS3MT, ASAH1, ASB13, ASCC2, ASPG, ASTN1, ASXL3, ATE1, ATF4, ATP10A, ATP10B, ATP13A4, ATP5MK, ATP5PB, ATP5PF, ATP6V1G3, ATP7B, ATP8B1, ATP8B3, ATRNL1, AUH, AUP1, AVEN, AVL9, AVPR2, B2M, B3GALNT2, B3GALT5, B3GAT1, B3GLCT, B3GNT9, B4GALNT4, B4GALT1, BACE2, BAG4, BAIAP2L1, BAMBI, BBLN, BCAN, BCAT1, BCHE, BCL11A, BDKRB1, BDKRB2, BEND7, BLNK, BLVRA, BMAL1, BMP2, BMP3, BOK, BOLL, BPIFB4, BPNT2, BRCA2, BRINP3, BRK1, BST1, BTAF1, BTBD17, BTBD19, BUB1, C11orf52, C11orf96, C1QB, C1QC, C1QTNF12, C1QTNF8, C1orf115, C1orf116, C1orf146, C21orf91, C3orf18, C6, C6orf163, C6orf89, CA12, CA4, CAB39, CABLES2, CACFD1, CACNA2D1, CACNA2D3, CACNG4, CACNG5, CAD, CALB1, CALHM6, CALML3, CALR, CAMK1G, CAMK2N1, CAMKV, CANT1, CAP1, CAPSL, CARD11, CARD19, CARNMT1, CCDC125, CCDC167, CCDC77, CCDC91, CCND3, CCNE2, CCNF, CCNJ, CCPG1, CCR10, CCR5, CCSER2, CD109, CD38, CD3E, CD79B, CD82, CDADC1, CDAN1, CDCA7L, CDCP1, CDH10, CDH13, CDH2, CDH5, CDIN1, CDK18, CDK2, CDKAL1, CDKL5, CDKN2A, CDKN3, CDR2, CENPI, CENPW, CEP112, CEP57, CEP63, CEP70, CERKL, CERS6, CFAP100, CFAP221, CFAP70, CFAP90, CFAP97D1, CFI, CGA, CGN, CHAC1, CHAF1A, CHD7, CHDH, CHID1, CHMP5, CHN2, CHORDC1, CHRM3, CHRNA3, CHRNA9, CHRNB2, CHST1, CHST10, CHST11, CHST13, CHST15, CHST3, CHSY1, CHTF18, CHUK, CIAO2B, CIITA, CIP2A, CISD1, CITED4, CKAP4, CKMT2, CLCF1, CLCN4, CLDN1, CLDN23, CLEC19A, CLINT1, CLN6, CLPX, CLSTN1, CLTCL1, CLU, CLUH, CLUL1, CMSS1, CMTM7, CMTM8, CNGA3, CNKSR3, CNTFR, CNTN5, CNTN6, CNTNAP1, COA8, COCH, COL17A1, COPE, COPG1, COPS3, COQ7, COQ8A, CORO2A, COX14, COX4I1, COX7A2, COXFA4, COXFA4L3, CPA6, CPEB3, CPN1, CPQ, CPXM1, CPXM2, CRACDL, CREB3L1, CREB3L2, CREG1, CRELD2, CRHBP, CRHR2, CRPPA, CRYBB1, CRYGN, CSDC2, CSF3R, CSPG4, CSRP3, CTBS, CTC1, CTCF, CTXN2, CUL4A, CUX2, CUZD1, CWC15, CWH43, CXCL14, CXXC5, CYB561, CYB5R3, CYSTM1, CYTH3, CYTIP, DAAM1, DACH2, DAD1, DAPK2, DAW1, DBX1, DCAF6, DCDC2, DDAH1, DDHD1, DDHD2, DDO, DECR1, DENND2D, DENND6B, DGCR2, DGLUCY, DHCR7, DHDH, DHRS7, DHX57, DIAPH1, DIO2, DIPK2B, DIRAS2, DLAT, DLG3, DLK1, DLL4, DMD, DMXL2, DNAAF2, DNAH5, DNAJC1, DNAJC10, DNAJC27, DNAJC3, DNTT, DNTTIP1, DOCK2, DOK6, DOK7, DOP1B, DPAGT1, DPM2, DPP10, DPP9, DPT, DPYD, DRC2, DRC5, DSCAM, DSCAML1, DSCC1, DSEL, DSP, DTNA, DUSP12, DYNLRB1, DYNLT3, E2F3, EAF2, EBF2, EBP, EDARADD, EDEM1, EDEM2, EDN2, EDNRB, EEIG1, EFNA2, EGLN3, EGR1, EHD4, EHF, EHHADH, EIF1B, EIF2AK3, EIF4EBP1, ELAPOR2, ELAVL2, ELF3, ELF5, ELMOD1, ELOVL7, EMC2, EMC6, EMILIN3, ENGASE, ENKUR, ENO2, ENPP3, ENPP6, ENTPD3, ENTPD7, ENTREP1, EPAS1, EPB41, EPB42, EPHA1, ERCC6L, EREG, ERGIC2, ERLEC1, ERMP1, ERN1, ERN2, ERO1A, ERP29, ESCO2, ESM1, ESR2, ESRP2, ESYT3, ETFDH, ETS1, ETS2, ETV1, ETV6, EVA1C, EVC2, EVPL, EXO1, EXOC3L1, EXOG, EZR, F2R, F2RL1, F2RL3, F5, FA2H, FABP3, FADS6, FAH, FAIM, FAIM2, FAM110C, FAM114A1, FAM117A, FAM120B, FAM135B, FAM13A, FAM162A, FAM171B, FAM174C, FAM20C, FAM217B, FAM221A, FAM222B, FAM3B, FAM3C, FAM3D, FARSA, FASN, FAT4, FBXL16, FBXL22, FBXL5, FBXO33, FDX1, FERMT1, FGF9, FGFBP1, FGFBP2, FGFR1OP2, FGFR2, FHL2, FHOD1, FICD, FILIP1L, FKBP14, FKBP6, FLT1, FLT3, FLVCR2, FMN1, FMN2, FMO3, FMO4, FMOD, FN3KRP, FOLH1, FOS, FOSB, FOXA1, FOXP4, FPGT, FSD1L, FST, FSTL4, FUCA1, FUCA2, FUNDC2, FURIN, FUS, FUT8, FXYD2, FZD3, FZD6, GAA, GAB3, GABARAP, GABRB2, GABRP, GABRR2, GADL1, GAL3ST2, GALC, GALE, GALNT1, GALNT12, GALNT3, GALNT6, GALR1, GAPDH, GAS2L3, GASK1A, GATM, GCNT4, GDA, GDF10, GDNF, GDPD2, GEMIN6, GFM1, GFPT1, GFRA3, GGACT, GHRH, GJA1, GJA3, GJB2, GJB3, GJD2, GLDC, GLRX, GLTP, GLYCTK, GMIP, GMPPB, GMPR, GNA14, GNAO1, GNB3, GNE, GNG5, GNGT2, GNPNAT1, GOLGB1, GOLM2, GOSR1, GOT1, GP5, GPAM, GPD2, GPHN, GPM6A, GPR157, GPR174, GPR55, GPR65, GPR68, GPX2, GRAMD1B, GRAMD2B, GRB10, GRHL3, GRIN1, GRM3, GRP, GRTP1, GSAP, GSKIP, GSTK1, GTF2F2, GTPBP10, GTSE1, GTSF1, GUCY1A1, GYPC, H1-0, H2AC19, HACD3, HACL1, HAGHL, HAPLN2, HBEGF, HCN1, HDAC10, HDAC11, HECTD2, HECW2, HEPACAM, HERC3, HERPUD1, HEXB, HEY1, HHAT, HHIPL2, HIBADH, HID1, HINT3, HIP1R, HKDC1, HLF, HLX, HMGA2, HMGCLL1, HMMR, HNF4A, HNMT, HOATZ, HOMER2, HPGD, HPGDS, HPSE, HPX, HRH2, HS2ST1, HS3ST1, HS3ST5, HSD17B2, HSDL1, HSP90B1, HSPA13, HSPA9, HTR1B, HTR2A, HYI, IARS2, IFNG, IFNLR1, IFRD1, IFT57, IGF2, IGFBP2, IKBIP, IKZF1, IKZF5, IL13RA1, IL13RA2, IL18, IL19, IL20RA, ILDR1, IMMT, IMPG1, INHBB, INPPL1, INVS, IP6K3, IPO8, IQSEC1, IQSEC3, IRAG2, IRAK2, IRF6, IRF8, IRX2, ISCA1, ISM2, ITGA8, ITGB8, ITIH2, ITIH5, ITM2C, ITPK1, ITPKA, IVD, JADE1, JAKMIP1, JCAD, JCHAIN, KATNA1, KCNA10, KCNA3, KCNE3, KCNE4, KCNF1, KCNIP1, KCNJ12, KCNJ16, KCNJ4, KCNK1, KCNK10, KCNMB1, KCTD1, KCTD16, KCTD18, KCTD19, KCTD3, KCTD7, KDELR2, KDF1, KDR, KDSR, KHDC4, KIAA0319, KIAA0408, KIF14, KIF6, KIT, KLF9, KLHL14, KLHL34, KLHL35, KLHL4, KLHL40, KRT18, KRT5, KRTCAP2, KXD1, KYAT3, L3MBTL1, LAMB2, LAMB3, LAMTOR3, LARGE1, LARS2, LCAT, LDLRAD1, LETM1, LGALSL, LGI2, LHFPL3, LIFR, LIMK2, LINGO1, LINGO2, LINGO3, LIPG, LIPI, LITAF, LLGL2, LMAN1, LMBR1L, LMBRD2, LMO3, LMO4, LOXL2, LPAR5, LRATD1, LRP11, LRP2, LRP8, LRPPRC, LRR1, LRRC1, LRRC2, LRRC31, LRRC38, LRRC39, LRRC8B, LRRC8D, LRRIQ1, LRRN3, LRRN4, LY96, LYN, LYPD6B, LYPLA1, LYST, LYZ, MACC1, MACIR, MAD2L1BP, MAL2, MAN2A1, MAN2A2, MAN2B2, MANBA, MANF, MAOA, MAP1LC3C, MAP2K6, MAP3K13, MAP3K9, MAP7, MAP7D2, MAPK11, MAPK13, MARCO, MASP1, MATK, MB, MBTPS1, MCC, MCCC1, MCF2L, MCHR2, MCM10, MCTP2, MCU, MDGA1, MDH1, MDM4, ME3, MED10, MEF2D, MEOX2, MFAP3L, MFSD12, MFSD2B, MFSD6, MFSD8, MGAT3, MGAT5B, MGME1, MGST3, MIB1, MICAL1, MIGA2, MIMS1, MIMS2, MINAR1, MIPEP, MISO1, MITF, MLEC, MLNR, MMEL1, MMP7, MMRN1, MOCOS, MOGAT2, MORN3, MORN5, MPL, MPP1, MPP3, MPP4, MPST, MPZL3, MRPL15, MRPL22, MRPL32, MRPL45, MRPL57, MRPS35, MSI2, MSRB1, MST1R, MT-ATP8, MT-ND1, MT-ND3, MT-ND4L, MTERF2, MTIF3, MTMR8, MTPAP, MTRFR, MUSK, MVB12B, MYBL2, MYCBPAP, MYDGF, MYF5, MYLK4, MYO1A, MYO1D, MYO3B, MYO5C, MYO7A, MZB1, MZT1, N4BP2L1, NAB1, NAGA, NANOS1, NANS, NAPB, NAPEPLD, NCEH1, NCMAP, NCOA7, NCOR2, NDE1, NDRG3, NDST1, NDUFA10, NDUFA5, NDUFA6, NDUFA8, NDUFAF4, NDUFS1, NDUFS3, NDUFS4, NEFH, NEFM, NEIL3, NEK3, NEK5, NEK6, NEU4, NEURL2, NEUROD2, NFKBIZ, NGB, NGEF, NHERF1, NHSL3, NIBAN1, NID1, NIPAL1, NIPAL2, NKX3-1, NMNAT2, NMNAT3, NMRAL1, NOCT, NOP56, NOP58, NOX4, NOXA1, NPC2, NPDC1, NPFFR1, NPNT, NPTN, NPY, NR4A3, NRAP, NRBP1, NRBP2, NRIP3, NRN1, NRTN, NSD2, NSUN2, NTHL1, NTN4, NTNG2, NTPCR, NTS, NUAK1, NUBP2, NUCB2, NUDT13, NUF2, NUGGC, NUP133, NVL, NXPH1, NXPH2, OFD1, OGDH, OGT, OIP5, OLAH, OLFML1, OPN3, OPTN, OR51E2, OR5AS1, ORAI1, ORC1, ORC5, OSBPL5, OSMR, OST4, OSTF1, OTUD7A, OTULIN, OTX1, OVOL2, P2RX6, P3H2, P3H4, P4HA2, PACC1, PACSIN3, PAK3, PALMD, PAPSS1, PAQR5, PARD6A, PARD6B, PARP9, PAX6, PBX1, PBX3, PCBP3, PCCA, PCCB, PCDH12, PCDH17, PCDH19, PCMT1, PCP4, PCSK7, PCYOX1, PCYT1A, PDCD1LG2, PDCD4, PDE10A, PDE1A, PDE4B, PDE7B, PDE8B, PDGFB, PDGFD, PDHB, PDHX, PDIA4, PDIA5, PDIA6, PDK1, PDPR, PDYN, PDZK1IP1, PDZRN4, PELI1, PEX11G, PFDN4, PFKFB2, PFKFB3, PGAM5, PGCKA1, PGLYRP2, PGM3, PHKB, PHYHIPL, PIGK, PIGM, PIGQ, PIGR, PIK3R5, PIM1, PIM3, PINK1, PITRM1, PKHD1, PKIB, PKIG, PKM, PKP2, PKP3, PLA2G12A, PLA2G2E, PLA2G6, PLCD1, PLCL1, PLEKHA3, PLEKHB2, PLEKHN1, PLIN1, PLK2, PLPBP, PLS1, PLTP, PLXNC1, PMM2, PMS1, PMS2, PODXL2, POLDIP2, POLR2I, POLR3G, POMP, POPDC3, POU2AF1, PPARGC1A, PPIF, PPM1B, PPM1H, PPM1K, PPP1R42, PPTC7, PRDX4, PREPL, PRKAA2, PRKAR2B, PROC, PROSER2, PRSS23, PRUNE2, PRXL2A, PSAT1, PSCA, PSMG4, PSPH, PTBP3, PTGDS, PTGER4, PTGR2, PTK7, PTN, PTPDC1, PTPN2, PTPN5, PTPN6, PTPRB, PTPRF, PTPRG, PTPRK, PTPRZ1, PTS, PUS1, PXDN, PXYLP1, PYGL, RAB10, RAB11FIP4, RAB17, RAB19, RAB33A, RAB39A, RAB43, RAB7B, RABEP1, RABGAP1L, RAD21L1, RAD54L, RADX, RALYL, RAMP3, RAP1GAP, RARRES1, RASAL1, RASEF, RASGRP3, RASL11B, RASSF3, RASSF7, RBM47, RCBTB1, RCC1, RDH10, REC114, RELN, REN, REPS2, RET, RETREG3, REXO1, RFC3, RFLNB, RFTN1, RGS1, RGS18, RGS19, RGS22, RGS9, RHAG, RHBDD1, RHBDL3, RHOBTB1, RHOBTB2, RHOBTB3, RHOF, RICTOR, RIDA, RIMS2, RIMS4, RIPK2, RIPK4, RIT2, RND1, RNF111, RNF130, RNF2, RNF220, RNF32, RNF6, ROR1, ROS1, RP2, RPE65, RPIA, RPL10A, RPL19, RPL21, RPL32, RPL36, RPL3L, RPL7, RPL9, RPLP2, RPS15, RPS2, RPS27, RPS27A, RPUSD1, RPUSD2, RRAS2, RRBP1, RRH, RSBN1, RSL24D1, RSPO2, RTN1, RTN4IP1, RUBCNL, RUFY3, RUNX1T1, RUNX2, RUNX3, RWDD1, RWDD2A, RWDD2B, RXFP2, S100A6, S100A8, SACK1A, SACK1C, SACK1F, SACK1H, SAG, SANBR, SAP30, SAP30L, SAR1B, SARM1, SC5D, SCD, SCG2, SCG3, SCIN, SCN2A, SCN4B, SCN9A, SCRG1, SCRIB, SCRN1, SCUBE3, SDC1, SDF2, SDF2L1, SEC11C, SEC14L5, SEC22B, SEC22C, SEC23B, SEC24C, SEC24D, SEC31A, SEC61A1, SEC61B, SEC62, SEL1L, SEL1L3, SELENOM, SELENOP, SEMA6A, SEMA6D, SEPSECS, SERGEF, SERINC4, SERP1, SERPINB1, SERPINB2, SERPINB5, SERPINF2, SETD7, SFRP1, SFT2D2, SGK3, SGMS2, SGPP2, SGSM3, SH2D4A, SH3BGR, SH3BGRL, SH3BP2, SH3BP4, SH3GLB2, SHISAL1, SHLD2, SIAH2, SIDT1, SIGMAR1, SIM1, SIRT3, SIX3, SLA2, SLC13A2, SLC16A1, SLC16A12, SLC16A2, SLC16A5, SLC17A5, SLC17A9, SLC18A1, SLC19A2, SLC1A3, SLC1A4, SLC1A6, SLC20A1, SLC20A2, SLC22A23, SLC22A7, SLC24A2, SLC25A22, SLC25A25, SLC25A3, SLC25A42, SLC25A43, SLC26A11, SLC27A1, SLC27A4, SLC2A1, SLC2A4RG, SLC2A9, SLC30A5, SLC33A1, SLC35B2, SLC35E3, SLC37A1, SLC38A1, SLC38A10, SLC39A11, SLC39A8, SLC39A9, SLC41A2, SLC44A5, SLC46A1, SLC4A7, SLC5A10, SLC5A7, SLC5A9, SLC60A1, SLC60A2, SLC66A1, SLC66A3, SLC6A2, SLC6A4, SLC7A3, SLC7A4, SLC7A9, SLC9A2, SLC9A7, SLCO2A1, SLCO2B1, SLCO3A1, SLF2, SLITRK4, SLMAP, SLURP1, SLX4IP, SMAD3, SMARCA5, SMDT1, SMIM11, SMIM14, SMIM8, SMOX, SMPD3, SMS, SNAP25, SNAP91, SNAPC5, SNRPD2, SNTB1, SNX1, SNX10, SNX3, SOD2, SORCS3, SOX2, SOX9, SPARCL1, SPATS2, SPCS2, SPCS3, SPDEF, SPG7, SPI1, SPINT1, SPON1, SPPL2B, SPTY2D1, SRGAP3, SRGN, SRM, SRPRA, SRPRB, SSPN, SSR1, SSR3, SSTR3, ST3GAL4, ST3GAL5, ST6GAL1, ST6GALNAC1, ST6GALNAC5, ST8SIA2, STAMBPL1, STEAP4, STIL, STK25, STK32A, STK39, STK4, STMN2, STMN3, STOML1, STON2, STRN, STT3A, STXBP6, STYK1, SUCLA2, SUCLG1, SULF1, SULT1C3, SURF4, SUSD3, SUSD5, SWT1, SYK, SYNDIG1L, SYNJ2, SYNPR, SYT10, SYT12, SYT8, SYT9, SYTL1, TAAR1, TAF5, TANC1, TASL, TAT, TBC1D1, TBC1D14, TBC1D2, TBC1D22A, TBC1D22B, TBC1D8B, TBCCD1, TBX6, TC2N, TCAIM, TCEA1, TCF15, TCIM, TCP11L1, TDO2, TDRD1, TEAD1, TEC, TEDC1, TEKT3, TENT5A, TENT5C, TERF1, TET2, TFAP2B, TFAP2C, TFAP2E, TFCP2L1, TFIP11, TFPI2, TGDS, THRAP3, THSD7A, THSD7B, TIAM2, TIFA, TIMM44, TINAG, TJP3, TKFC, TLCD4, TLL2, TM9SF3, TMED2, TMEM125, TMEM132D, TMEM164, TMEM178A, TMEM181, TMEM214, TMEM229B, TMEM242, TMEM248, TMEM255B, TMEM26, TMEM263, TMEM39A, TMEM45B, TMEM47, TMEM60, TMEM63A, TMEM65, TMEM79, TMEM9, TMEM97, TMIGD1, TMPRSS13, TMPRSS4, TMTC4, TNC, TNFAIP6, TNFRSF19, TNFSF15, TNS3, TOB1, TOM1L1, TOP1, TOR3A, TPCN2, TPD52L1, TPST1, TPST2, TRABD, TRAF2, TRAF3IP3, TRAK1, TRAK2, TRAM2, TRAP1, TRH, TRIB1, TRIB2, TRIL, TRIM13, TRIM14, TRIM37, TRIM55, TRIM59, TRIM71, TRMT13, TRMT61A, TRPC4, TRPM2, TRPM5, TRPM6, TSKU, TSPAN1, TSPAN3, TSPO, TTBK1, TTC13, TTC32, TTC39A, TTC39C, TTF2, TTLL1, TTLL4, TTPAL, TUBB1, TUFT1, TXNDC11, TXNDC17, TXNDC5, TXNRD1, TYRO3, TYW3, UAP1L1, UBA5, UBASH3B, UBE2I, UBL5, UBXN2A, UCK2, UGP2, UGT8, UMAD1, UNC13B, UNC93B1, UPB1, UPRT, UQCRB, UROC1, UROS, USP12, USP25, USP53, UST, UTP11, VAMP1, VANGL1, VAPB, VASH2, VAT1L, VAV2, VDAC2, VILL, VPS13C, VPS37A, VPS50, VSIR, VSNL1, VSTM2B, VSTM4, VSTM5, VTCN1, VWA1, VWA2, VWC2L, VWF, WBP4, WDHD1, WDR12, WDR6, WDR73, WDR86, WFDC2, WFS1, WNK4, WNT1, WNT5A, WRNIP1, WSCD1, XBP1, XCR1, XDH, XPO4, YIPF5, YIPF7, YPEL5, ZAR1L, ZBTB33, ZC3H12D, ZDHHC15, ZDHHC21, ZDHHC22, ZDHHC4, ZDHHC9, ZFP64, ZMAT3, ZMYM3, ZMYND10, ZNF366, ZNF385B, ZNF385D, ZNF692, ZNF804A, ZNF804B, ZNF830, ZNF839, ZPR1, ZZEF1
